Paper: PMC5329019
Source: Rummagene, which extracts columns of genes from supplementary tables. Genes are given as human symbols even where the study used another organism, and not in the table's order.

Column: fphar-08-00094.nxml--Gene_symbol
Caption: Table **4**  A compilation of the averaged results of nine online datasets of mRNA expression in neutrophilsOxidase componentsNCF2CYBANCF4CYBBHVCN1Chloride channelsCLIC1BEST1CIC7ClC3Potassium channelsKCNJ15KCNE3KCNJ2KCNQ1KCNAB2KCNK7KCNH7KCNH3Transient receptor potential channelsTRPM6MCOLN1TRPV2TRPV6Solute carriersSLC12A6 (KCC3)SLC26A6SLC12A4 (KCC1)
Genes (20): BEST1, CLIC1, CYBA, CYBB, HVCN1, KCNAB2, KCNE3, KCNH3, KCNH7, KCNJ15, KCNJ2, KCNK7, KCNQ1, MCOLN1, NCF2, NCF4, SLC26A6, TRPM6, TRPV2, TRPV6

Column: Table_6.XLSX-Sheet1-
Caption: S5, while the full list of gene expression can be viewed in Supplementary Table **S6**  Click here for additional data file
Genes (193): ANO10, ANO6, ANO7, AQP2, AQP3, AQP9, BEST1, CACNA1G, CACNG4, CACNG6, CD14, CD3E, CD4, CHRNA3, CHRNB2, CLCN3, CLCN7, CLIC1, CLIC4, CYBA, CYBB, FLVCR1, GJB6, GJC2, GRIK5, GRIN1, HBB, HCN2, HVCN1, ITGAM, ITPR1, ITPR2, ITPR3, KCNAB2, KCNE3, KCNH2, KCNH3, KCNH7, KCNJ15, KCNJ2, KCNJ5, KCNK3, KCNK7, KCNN1, KCNQ1, KCNS1, KCNS2, LTF, MCOLN1, MTCH1, MTCH2, NCF2, NCF4, P2RX1, P2RX4, P2RX5, PANX2, SCN1B, SCNN1A, SLC10A3, SLC11A1, SLC12A4, SLC12A6, SLC12A7, SLC12A9, SLC15A3, SLC15A4, SLC16A11, SLC16A3, SLC16A5, SLC16A6, SLC17A5, SLC17A7, SLC17A9, SLC19A1, SLC1A5, SLC20A1, SLC22A15, SLC22A23, SLC22A25, SLC22A3, SLC22A31, SLC22A4, SLC23A2, SLC25A1, SLC25A11, SLC25A14, SLC25A16, SLC25A20, SLC25A24, SLC25A26, SLC25A28, SLC25A29, SLC25A3, SLC25A32, SLC25A35, SLC25A36, SLC25A37, SLC25A38, SLC25A39, SLC25A40, SLC25A42, SLC25A44, SLC25A45, SLC25A46, SLC25A5, SLC25A6, SLC26A11, SLC26A6, SLC27A3, SLC29A1, SLC29A4, SLC2A1, SLC2A3, SLC2A9, SLC30A1, SLC30A3, SLC30A5, SLC30A6, SLC30A7, SLC30A9, SLC31A1, SLC31A2, SLC34A3, SLC35A1, SLC35A2, SLC35A4, SLC35A5, SLC35B1, SLC35B2, SLC35B3, SLC35C1, SLC35E1, SLC35E2B, SLC35E3, SLC35H1, SLC36A1, SLC37A1, SLC37A3, SLC37A4, SLC38A1, SLC38A10, SLC38A2, SLC39A11, SLC39A13, SLC39A3, SLC39A5, SLC39A6, SLC39A9, SLC3A2, SLC40A1, SLC41A3, SLC43A2, SLC43A3, SLC44A1, SLC44A2, SLC45A4, SLC46A3, SLC48A1, SLC49A4, SLC4A1, SLC4A4, SLC4A8, SLC50A1, SLC52A2, SLC5A3, SLC5A5, SLC67A1, SLC6A17, SLC6A19, SLC6A2, SLC6A6, SLC6A8, SLC7A1, SLC7A5, SLC7A6, SLC7A7, SLC7A8, SLC8A1, SLC9A1, SLC9A6, SLC9A8, SLCO3A1, SLCO4C1, TPCN2, TRPM6, TRPM7, TRPV2, TRPV6, UCP2, VDAC1, VDAC2, VDAC3
